Paper: PMC10356089
Source: Rummagene, which extracts columns of genes from supplementary tables. Genes are given as human symbols even where the study used another organism, and not in the table's order.

Column: JAH3-12-e030220.pdf-12-Gene_name; JAH3-12-e030220-s001.pdf-1-Gene_name
Caption: at study enrollment. Type 2 diabetes status was ascertained by qualifying ICD codes (Table **S1**)  Data S1–S2Tables S1–S14Figures S1–S16References 83–88  Click here for additional data file
Genes (13): ASXL1 ASXL2 BCOR BCORL1 BRAF BRCC3 CBL CBLB CEBPA CREBBP CTCF CUX1 DNMT3A

Column: JAH3-12-e030220.pdf-13-Unnamed_0; JAH3-12-e030220-s001.pdf-2-Unnamed_0
Caption: at study enrollment. Type 2 diabetes status was ascertained by qualifying ICD codes (Table **S1**)  Data S1–S2Tables S1–S14Figures S1–S16References 83–88  Click here for additional data file
Genes (19): EED EP300 ETNK1 ETV6 EZH2 FLT3 GATA1 GATA2 GATA3 GNA13 GNAS GNB1 IDH1 IDH2 IKZF1 IKZF2 IKZF3 JAK1 JAK2

Column: JAH3-12-e030220.pdf-14-Unnamed_0; JAH3-12-e030220-s001.pdf-3-Unnamed_0
Caption: at study enrollment. Type 2 diabetes status was ascertained by qualifying ICD codes (Table **S1**)  Data S1–S2Tables S1–S14Figures S1–S16References 83–88  Click here for additional data file
Genes (30): JAK3 KDM6A KIT KMT2A KRAS LUC7L2 MPL NF1 NPM1 NRAS NXF1 PDS5B PHF6 PHIP PPM1D PRPF8 PTEN PTPN11 RAD21 RUNX1 SETBP1 SETD2 SETDB1 SF3B1 SMC1A SMC3 SRCAP SRSF2 STAG1 STAG2

Column: JAH3-12-e030220.pdf-16-Unnamed_0; JAH3-12-e030220-s001.pdf-5-Unnamed_0
Caption: at study enrollment. Type 2 diabetes status was ascertained by qualifying ICD codes (Table **S1**)  Data S1–S2Tables S1–S14Figures S1–S16References 83–88  Click here for additional data file
Genes (7): U2AF1 U2AF2 WT1 YLPM1 ZBTB33 ZNF318 ZRSR2
